Paper: PMC12042698
Source: Rummagene, which extracts columns of genes from supplementary tables. Genes are given as human symbols even where the study used another organism, and not in the table's order.

Column: JEV2-14-e70072-s001.docx-1-Table_S2_Gene-specific_primers_for_qRT-PCR
Genes (5): GAPDH, MMP9, MYC, PLAUR, SDC4
